Paper: PMC5703203
Source: Rummagene, which extracts columns of genes from supplementary tables. Genes are given as human symbols even where the study used another organism, and not in the table's order.

Column: v1.xml-Table_1-Gene
Genes (14): ABCC5, ATM, ATR, CDA, EXO1, GSTP1, MLH1, MSH2, MSH3, RAD54L, RECQL, TP73, TREX1, XRCC1
